Paper: PMC8339352
Source: Rummagene, which extracts columns of genes from supplementary tables. Genes are given as human symbols even where the study used another organism, and not in the table's order.

Column: Table_2.xlsx-Table_2-Unnamed_0
Caption: The **2**  Click here for additional data file
Genes (255): AASS ABCD3 ABHD14A ACAA1 ACBD5 ADCK1 ADCYAP1R1 AFG3L2 AGPS AKAP9 ANKFY1 ANKRD2 ANKRD6 AP1B1 AP1G1 APOO APOOL ARCN1 ATG10 ATG12 ATG13 ATG14 ATG3 ATG4A ATG5 ATG7 ATG9A ATP11A ATP23 ATP2A1 AZU1 BAK1 BAX BCAP31 BCL2L13 BMP2 BNIP3 BNIP3L CALCOCO2 CAT CCDC93 CCZ1 CCZ1B CD24 CDKL1 CHCHD3 CHCHD6 CHGB CHIC2 CLIP4 CLOCK CLTA CLTC CNNM2 COX10 CSF2 CSTF2T CTAG2 CTSA CYB5A CYP27C1 DAB1 DAB2 DAPK1 DBH DCN DDHD1 DDHD2 DHODH DNAJA3 DNM1 DNM1L DNM2 DNM3 DPP7 DRAM2 DYRK4 ECI2 EDA EGFR EIF4ENIF1 EPS15 ERGIC1 FAF2 FAM91A1 FIS1 FKBP8 FUNDC1 FYCO1 GABARAP GABARAPL2 GDAP1 GOLGA1 GOLGA4 GPRC5A GRN GTPBP2 HDHD3 HEXIM1 HGS HIP1 HSD17B4 HSD3B7 HSPA9 HSPD1 IGF2R IMMT INF2 ITCH ITM2B ITPR1 JPH1 JPH2 JPH3 JPH4 KDR KLRG1 LAMP3 LONP1 LRRK2 MAP1LC3A MAPT MBD1 MCOLN1 MCU MEF2D MFF MFN1 MFN2 MIA3 MIEF1 MIEF2 MIGA1 MIGA2 MITD1 MTFP1 MTFR1 MTFR1L MTFR2 MUL1 MX1 MX2 MYO19 NACC1 NMRK2 NPC1 NSDHL OCRL OMA1 OPA1 OPTN ORAI1 OSBP OSBPL5 OSBPL8 P4HA2 PARL PDCD6IP PDXDC1 PEX14 PICALM PID1 PINK1 PITPNM1 PLCH1 PLD6 PLEKHA8 PLEKHM1 PLIN3 PLIN4 PNPLA2 POLG POU2F2 PPARG PPARGC1A PPOX PTPN1 PUSL1 RAB11A RAB11FIP1 RAB11FIP5 RAB20 RAB30 RAB5C RAB7A RALY RANBP2 RANGAP1 RC3H2 RILP RMDN3 RNF2 RPS6KC1 RPTOR RUNX1 SAMD9 SEC22B SEC23IP SEC61B SERPINA1 SERTM1 SET SIGMAR1 SLC25A46 SNAP29 SNX1 SPINK5 SQSTM1 STARD3 STARD3NL STAT2 STIM1 STK11IP STOML2 STX16 STX17 STX1A STX5 SYNDIG1 SYNPO2 TBC1D23 TBK1 TIRAP TLR9 TMEM135 TMEM63A TNPO3 TOMM20 TOMM22 TOMM40 TOMM5 TOMM6 TOMM7 TOMM70 TRAPPC14 TYR USP30 VAC14 VAMP8 VAPA VAPB VAT1 VCP VDAC1 VMP1 VPS26A VPS35 VPS39 VPS41 VTI1B ZDHHC13 ZFYVE16 ZFYVE9 ZNF266 ZNF326

Column: Table_1.xlsx-acute_inflammatory_diseases-Unnamed_3
Caption: expressed OCRGs and their changes in all microarrays and TCGA datasets are listed in **Supplementary Tables 1**  Click here for additional data file
Genes (19): ATG7 AZU1 CD24 CTSA FKBP8 GRN HIP1 IGF2R ITM2B MX2 OSBPL8 PICALM PLIN3 RAB11FIP1 RAB20 SERPINA1 VMP1 VPS35 ZFYVE16

Column: Table_1.xlsx-acute_inflammatory_diseases-Unnamed_7
Caption: expressed OCRGs and their changes in all microarrays and TCGA datasets are listed in **Supplementary Tables 1**  Click here for additional data file
Genes (28): AFG3L2 ATG12 ATG14 ATG5 BNIP3 CLIP4 DDHD2 DNAJA3 EDA FUNDC1 HSPA9 HSPD1 INF2 JPH3 KLRG1 LONP1 MIEF1 PID1 PPARGC1A RAB30 RAB7A SET SNX1 TOMM20 TOMM40 TOMM70 VPS41 ZNF266

Column: Table_1.xlsx-acute_inflammatory_diseases-Unnamed_12
Caption: expressed OCRGs and their changes in all microarrays and TCGA datasets are listed in **Supplementary Tables 1**  Click here for additional data file
Genes (10): AZU1 CD24 FKBP8 GRN MAP1LC3A MX2 PICALM PPARG RAB11FIP1 SERPINA1

Column: Table_1.xlsx-acute_inflammatory_diseases-Unnamed_16
Caption: expressed OCRGs and their changes in all microarrays and TCGA datasets are listed in **Supplementary Tables 1**  Click here for additional data file
Genes (22): AASS ANKRD6 ATG3 ATG5 ATP11A DHODH DYRK4 ECI2 GDAP1 GPRC5A HSPA9 HSPD1 INF2 ITPR1 LAMP3 MAPT MFN1 PID1 RAB30 SIGMAR1 TOMM20 ZNF266

Column: Table_1.xlsx-acute_inflammatory_diseases-Unnamed_21
Caption: expressed OCRGs and their changes in all microarrays and TCGA datasets are listed in **Supplementary Tables 1**  Click here for additional data file
Genes (15): ATG7 ATP11A AZU1 CAT CD24 CTSA EDA GRN HIP1 MX2 PICALM PLIN3 RAB20 SERPINA1 VMP1

Column: Table_1.xlsx-acute_inflammatory_diseases-Unnamed_25
Caption: expressed OCRGs and their changes in all microarrays and TCGA datasets are listed in **Supplementary Tables 1**  Click here for additional data file
Genes (34): AASS AFG3L2 ATG12 ATG14 ATG5 BNIP3 CLTC CYB5A DDHD1 DDHD2 ECI2 EGFR FIS1 GOLGA4 HSPA9 IMMT INF2 ITM2B ITPR1 KLRG1 OPTN OSBPL8 RAB30 RNF2 SEC23IP SET SNX1 STX16 TOMM20 TOMM40 TOMM7 TOMM70 VDAC1 ZNF266

Column: Table_1.xlsx-acute_inflammatory_diseases-Unnamed_30
Caption: expressed OCRGs and their changes in all microarrays and TCGA datasets are listed in **Supplementary Tables 1**  Click here for additional data file
Genes (18): ATG7 AZU1 CD24 CTSA FKBP8 GRN HIP1 IGF2R MAP1LC3A MX2 OSBPL8 PICALM PINK1 PLIN3 RAB11FIP1 RAB20 SERPINA1 VMP1

Column: Table_1.xlsx-acute_inflammatory_diseases-Up-regulated_4
Caption: expressed OCRGs and their changes in all microarrays and TCGA datasets are listed in **Supplementary Tables 1**  Click here for additional data file
Genes (17): AFG3L2 BNIP3 CLIP4 DDHD2 ECI2 HSPA9 HSPD1 KLRG1 PLEKHA8 RAB30 SET SLC25A46 TMEM135 TOMM20 TOMM5 TOMM70 ZNF266

Column: Table_1.xlsx-metabolic_diseases-Unnamed_3
Caption: expressed OCRGs and their changes in all microarrays and TCGA datasets are listed in **Supplementary Tables 1**  Click here for additional data file
Genes (11): ATP23 BAX DAPK1 DNM2 EDA JPH3 PLCH1 PLEKHA8 SEC22B SERPINA1 VAMP8

Column: Table_1.xlsx-metabolic_diseases-Unnamed_7
Caption: expressed OCRGs and their changes in all microarrays and TCGA datasets are listed in **Supplementary Tables 1**  Click here for additional data file
Genes (9): AASS ANKFY1 DNM1 DYRK4 MEF2D NPC1 SYNPO2 TIRAP TYR

Column: Table_1.xlsx-metabolic_diseases-Unnamed_12
Caption: expressed OCRGs and their changes in all microarrays and TCGA datasets are listed in **Supplementary Tables 1**  Click here for additional data file
Genes (24): AP1B1 ATG7 CAT CHCHD6 CTSA DNM2 GDAP1 GRN HSD3B7 HSPD1 JPH2 MAP1LC3A MCOLN1 MIGA1 MTFP1 MTFR2 NMRK2 POU2F2 PPARGC1A RAB20 RAB5C SNX1 SQSTM1 VMP1

Column: Table_1.xlsx-metabolic_diseases-Unnamed_16
Caption: expressed OCRGs and their changes in all microarrays and TCGA datasets are listed in **Supplementary Tables 1**  Click here for additional data file
Genes (31): AASS BNIP3L CD24 CDKL1 CYB5A DAPK1 DBH DCN DDHD2 DNM1 DNM3 EGFR HSD3B7 INF2 ITPR1 LRRK2 MAPT MYO19 OPTN OSBPL5 PNPLA2 PPARG RAB30 RAB5C SERPINA1 SIGMAR1 SNX1 SYNDIG1 SYNPO2 VAPA VAT1

Column: Table_1.xlsx-metabolic_diseases-Unnamed_21
Caption: expressed OCRGs and their changes in all microarrays and TCGA datasets are listed in **Supplementary Tables 1**  Click here for additional data file
Genes (11): ACBD5 ATG10 CTAG2 EGFR GDAP1 JPH2 MTFP1 OSBPL8 SERPINA1 TIRAP ZFYVE9

Column: Table_1.xlsx-metabolic_diseases-Unnamed_25
Caption: expressed OCRGs and their changes in all microarrays and TCGA datasets are listed in **Supplementary Tables 1**  Click here for additional data file
Genes (16): AASS AZU1 BAX CAT CD24 CLOCK DCN EDA MAP1LC3A MAPT MBD1 PDXDC1 RAB30 STX17 SYNPO2 ZNF326

Column: Table_1.xlsx-metabolic_diseases-Unnamed_30
Caption: expressed OCRGs and their changes in all microarrays and TCGA datasets are listed in **Supplementary Tables 1**  Click here for additional data file
Genes (22): ANKFY1 AZU1 CCZ1 CCZ1B DCN DNM1 DNM2 DNM3 FKBP8 HSPD1 LRRK2 MEF2D MX2 PLD6 PNPLA2 PPARG RPTOR SERPINA1 SQSTM1 SYNPO2 TBC1D23 VAMP8

Column: Table_1.xlsx-metabolic_diseases-Unnamed_34
Caption: expressed OCRGs and their changes in all microarrays and TCGA datasets are listed in **Supplementary Tables 1**  Click here for additional data file
Genes (12): AASS ATG10 ATP11A ATP2A1 CAT EGFR HSPA9 MCOLN1 PLCH1 PPARGC1A TIRAP VAPB

Column: Table_1.xlsx-Autoimmune_disease-Unnamed_3
Caption: expressed OCRGs and their changes in all microarrays and TCGA datasets are listed in **Supplementary Tables 1**  Click here for additional data file
Genes (36): ANKFY1 AP1B1 ATG12 ATP11A BNIP3 CSF2 DCN DPP7 GPRC5A GRN HEXIM1 HSPA9 HSPD1 JPH1 JPH3 KDR LAMP3 MAP1LC3A MX1 MX2 NACC1 NPC1 OSBPL8 PEX14 PLCH1 POU2F2 PPARG RAB30 RAB5C RNF2 SAMD9 SERPINA1 SPINK5 STX1A VDAC1 VMP1

Column: Table_1.xlsx-Autoimmune_disease-Unnamed_7
Caption: expressed OCRGs and their changes in all microarrays and TCGA datasets are listed in **Supplementary Tables 1**  Click here for additional data file
Genes (46): AASS ABHD14A AFG3L2 AKAP9 AP1B1 ATP23 AZU1 BAK1 BAX CAT CDKL1 CNNM2 CSTF2T CTSA DAPK1 DNM2 ECI2 EPS15 FAF2 FKBP8 GRN HGS HIP1 HSD17B4 ITCH ITM2B OPTN PINK1 PNPLA2 POU2F2 PPARG PPARGC1A PPOX RAB11FIP1 RAB5C RALY RANGAP1 SET SNX1 STAT2 TOMM40 USP30 VAMP8 VPS39 VPS41 ZNF326

Column: Table_1.xlsx-Autoimmune_disease-Unnamed_12
Caption: expressed OCRGs and their changes in all microarrays and TCGA datasets are listed in **Supplementary Tables 1**  Click here for additional data file
Genes (37): ABCD3 ANKFY1 AP1B1 ATG3 BCL2L13 CD24 CDKL1 DNM1 DPP7 EGFR FKBP8 GDAP1 HEXIM1 HSPA9 JPH3 KLRG1 LAMP3 LRRK2 MAP1LC3A MX1 MX2 MYO19 NACC1 P4HA2 PNPLA2 RAB11A RAB5C RC3H2 RPTOR RUNX1 SAMD9 SEC61B SERPINA1 STX1A TLR9 TMEM63A VMP1

Column: Table_1.xlsx-Autoimmune_disease-Unnamed_16
Caption: expressed OCRGs and their changes in all microarrays and TCGA datasets are listed in **Supplementary Tables 1**  Click here for additional data file
Genes (44): AASS ADCK1 AP1B1 APOOL ATG7 AZU1 BMP2 CAT CD24 CHCHD6 CTSA CYB5A DAPK1 DDHD1 DNM1L DNM3 DPP7 DRAM2 DYRK4 EDA EPS15 GRN HSD17B4 HSPD1 IGF2R ITPR1 JPH2 MAPT MCOLN1 OSBPL5 PDXDC1 PINK1 PPARGC1A RAB20 RAB30 SEC22B SNX1 SQSTM1 TMEM135 TMEM63A TNPO3 VAT1 VPS41 ZFYVE16

Column: Table_1.xlsx-Autoimmune_disease-Unnamed_21
Caption: expressed OCRGs and their changes in all microarrays and TCGA datasets are listed in **Supplementary Tables 1**  Click here for additional data file
Genes (39): ACAA1 ACBD5 ANKFY1 AP1B1 ATP11A CCZ1 CD24 CHCHD3 CLTA CTSA DNM2 DPP7 FKBP8 GOLGA1 GPRC5A GRN GTPBP2 HSD3B7 INF2 LAMP3 LONP1 MAP1LC3A MBD1 MIGA2 MYO19 NACC1 ORAI1 P4HA2 PEX14 RAB5C RALY SAMD9 STX5 TMEM63A VAPA VMP1 VPS39 ZDHHC13 ZNF326

Column: Table_1.xlsx-Autoimmune_disease-Unnamed_25
Caption: expressed OCRGs and their changes in all microarrays and TCGA datasets are listed in **Supplementary Tables 1**  Click here for additional data file
Genes (20): BNIP3 CAT CCZ1B CLIP4 ECI2 EPS15 FAF2 MAPT OMA1 OPTN PPARG PPARGC1A PPOX RAB11FIP5 SET TMEM135 TNPO3 VPS35 ZFYVE16 ZNF266

Column: Table_1.xlsx-Autoimmune_disease-Unnamed_30
Caption: expressed OCRGs and their changes in all microarrays and TCGA datasets are listed in **Supplementary Tables 1**  Click here for additional data file
Genes (21): ANKFY1 ATP11A CCZ1 DNM2 DPP7 GDAP1 GTPBP2 KDR LAMP3 MAP1LC3A MIGA2 MX2 OPA1 ORAI1 PEX14 PPARG RAB5C RUNX1 SAMD9 TLR9 TMEM63A

Column: Table_1.xlsx-Autoimmune_disease-Unnamed_34
Caption: expressed OCRGs and their changes in all microarrays and TCGA datasets are listed in **Supplementary Tables 1**  Click here for additional data file
Genes (23): AP1B1 BNIP3 CAT CCZ1B CNNM2 DDHD2 ECI2 EPS15 FAF2 HSD17B4 IGF2R OSBPL5 P4HA2 PPARGC1A PPOX RAB11A RAB11FIP5 SET TMEM135 USP30 VPS35 ZFYVE16 ZNF266

Column: Table_1.xlsx-Organ_failure-Unnamed_3
Caption: expressed OCRGs and their changes in all microarrays and TCGA datasets are listed in **Supplementary Tables 1**  Click here for additional data file
Genes (39): AFG3L2 ATG12 ATG3 ATG5 BAX BMP2 BNIP3L CD24 CDKL1 CLTA DCN DPP7 DRAM2 GRN HSD17B4 HSPA9 ITPR1 LAMP3 MCOLN1 MFN1 MFN2 MTFR2 MX2 OSBPL5 OSBPL8 POU2F2 PPOX RAB11A RAB11FIP1 SAMD9 SET SLC25A46 SNAP29 SYNPO2 TOMM20 VAMP8 VAT1 ZDHHC13 ZNF266

Column: Table_1.xlsx-Organ_failure-Unnamed_7
Caption: expressed OCRGs and their changes in all microarrays and TCGA datasets are listed in **Supplementary Tables 1**  Click here for additional data file
Genes (111): AASS ABCD3 ACBD5 ADCYAP1R1 AGPS AKAP9 ANKFY1 ANKRD2 AP1G1 APOOL ATP11A AZU1 BMP2 BNIP3 BNIP3L CAT CCDC93 CCZ1 CCZ1B CD24 CHGB CHIC2 CLIP4 CLOCK CSF2 CSTF2T CTAG2 CYB5A DAB1 DBH DDHD1 DDHD2 DHODH DNAJA3 DNM1 DNM2 DNM3 ECI2 EDA EGFR EIF4ENIF1 EPS15 FAM91A1 FKBP8 GOLGA1 GTPBP2 HIP1 HSD17B4 HSPA9 HSPD1 INF2 ITCH ITM2B ITPR1 JPH1 JPH2 JPH3 KLRG1 LAMP3 LRRK2 MAPT MFF MFN1 MIA3 MITD1 MTFR1 MX2 MYO19 NMRK2 NPC1 NSDHL OMA1 OSBP PEX14 PICALM PID1 PINK1 PLCH1 PLIN4 PNPLA2 POLG PPARG PTPN1 RAB11A RAB11FIP1 RAB30 RAB7A RANBP2 RANGAP1 SEC23IP SERPINA1 SLC25A46 SNX1 STARD3NL STX16 STX1A SYNDIG1 TMEM135 TMEM63A TOMM20 TOMM70 TRAPPC14 TYR USP30 VAC14 VAPA VAPB VDAC1 VPS41 ZFYVE9 ZNF326

Column: Table_1.xlsx-Virus_infected-Unnamed_3
Caption: expressed OCRGs and their changes in all microarrays and TCGA datasets are listed in **Supplementary Tables 1**  Click here for additional data file
Genes (29): AKAP9 ATG12 ATP2A1 AZU1 CD24 CLOCK CLTA CSF2 CTAG2 CYB5A DHODH GOLGA4 HEXIM1 JPH2 MEF2D MX1 NACC1 OSBP PDXDC1 RAB20 RAB30 RAB7A RUNX1 SEC61B SYNPO2 TOMM22 VAPA ZFYVE16 ZNF326

Column: Table_1.xlsx-Virus_infected-Unnamed_7
Caption: expressed OCRGs and their changes in all microarrays and TCGA datasets are listed in **Supplementary Tables 1**  Click here for additional data file
Genes (139): AASS ABCD3 ACAA1 AFG3L2 AGPS ANKFY1 ANKRD6 AP1G1 ARCN1 ATG10 ATG13 ATG14 ATG5 ATG7 ATP11A BAK1 BAX BCAP31 BCL2L13 BMP2 BNIP3 BNIP3L CALCOCO2 CAT CCDC93 CHCHD3 CHIC2 CLIP4 CLTC CSTF2T CTSA CYP27C1 DAPK1 DDHD1 DDHD2 DNAJA3 DNM1 DNM1L DNM2 DPP7 DRAM2 ECI2 EGFR EIF4ENIF1 EPS15 FYCO1 GPRC5A GRN GTPBP2 HDHD3 HGS HIP1 HSD17B4 HSPA4 HSPA9 HSPD1 IGF2R IMMT INF2 ITCH ITM2B ITPR1 JPH3 LAMP3 LONP1 MBD1 MCOLN1 MCU MFF MFN1 MIA3 MIEF1 MIEF2 MIGA1 MITD1 MTFP1 MTFR1 MX2 MYO19 NPC1 NSDHL OCRL OMA1 OPA1 OPTN ORAI1 P4HA2 PARL PDCD6IP PEX14 PID1 PINK1 PLEKHA8 PLEKHM1 PLIN4 POLG PPARG PPOX PUSL1 RAB11A RAB11FIP1 RAB11FIP5 RAB20 RAB5C RALY RANBP2 RANGAP1 RC3H2 RMDN3 RPS6KC1 RPTOR SAMD9 SEC23IP SERPINA1 SIGMAR1 SLC25A46 SNAP29 SNX1 SQSTM1 STAT2 STOML2 STX17 STX1A STX5 TBK1 TMEM135 TMEM63A TNPO3 TOMM70 USP30 VAPB VAT1 VCP VDAC1 VPS35 VPS41 VTI1B ZDHHC13 ZNF266

Column: Table_1.xlsx-Virus_infected-Up-regulated_1
Caption: expressed OCRGs and their changes in all microarrays and TCGA datasets are listed in **Supplementary Tables 1**  Click here for additional data file
Genes (20): ATP2A1 CLOCK DNM1 DNM3 FAF2 GTPBP2 HSPD1 ITPR1 JPH3 MX1 MX2 PLD6 PLIN4 PNPLA2 PPARGC1A PTPN1 SERPINA1 SIGMAR1 SQSTM1 STX1A

Column: Table_1.xlsx-Virus_infected-Down-regulated_1
Caption: expressed OCRGs and their changes in all microarrays and TCGA datasets are listed in **Supplementary Tables 1**  Click here for additional data file
Genes (16): AASS BNIP3L CAT CYB5A EPS15 FIS1 GABARAPL2 HSD17B4 MYO19 NSDHL OPTN PDCD6IP RAB11A TOMM7 VAMP8 VPS41

Column: Table_1.xlsx-Virus_infected-Up-regulated_2
Caption: expressed OCRGs and their changes in all microarrays and TCGA datasets are listed in **Supplementary Tables 1**  Click here for additional data file
Genes (40): APOOL ATG5 ATP2A1 AZU1 BAK1 CHIC2 CLIP4 CLOCK CLTC DNAJA3 DNM3 FAF2 GPRC5A GTPBP2 HGS HSPA4 HSPA9 HSPD1 IGF2R ITPR1 JPH3 LONP1 MUL1 MX1 MX2 P4HA2 PICALM PLD6 PLEKHM1 POU2F2 PTPN1 RAB30 RANGAP1 RPTOR RUNX1 SEC23IP SERPINA1 SQSTM1 STX1A TOMM40

Column: Table_1.xlsx-Virus_infected-Down-regulated_2
Caption: expressed OCRGs and their changes in all microarrays and TCGA datasets are listed in **Supplementary Tables 1**  Click here for additional data file
Genes (44): AASS ABHD14A ACAA1 AKAP9 ANKFY1 ANKRD6 AP1B1 ATG14 BAX BCAP31 BNIP3 BNIP3L CALCOCO2 CAT CCZ1 CDKL1 CYB5A DRAM2 ECI2 EPS15 ERGIC1 FIS1 GABARAP GABARAPL2 HIP1 HSD17B4 ITM2B OPTN PDCD6IP PDXDC1 PINK1 PLIN3 PNPLA2 PPOX RAB11A RAB11FIP5 STX17 TOMM6 TOMM7 VAMP8 VAT1 VPS41 VTI1B ZNF326

Column: Table_1.xlsx-Virus_infected-Unnamed_25
Caption: expressed OCRGs and their changes in all microarrays and TCGA datasets are listed in **Supplementary Tables 1**  Click here for additional data file
Genes (22): ATG10 ATG14 BAX BMP2 CNNM2 CSF2 DDHD1 GRN HDHD3 HIP1 JPH1 MAPT MCOLN1 MEF2D MIGA2 P4HA2 PINK1 PLIN4 PPARGC1A RAB11FIP5 RAB30 TRAPPC14

Column: Table_1.xlsx-Virus_infected-Up-regulated_3
Caption: expressed OCRGs and their changes in all microarrays and TCGA datasets are listed in **Supplementary Tables 1**  Click here for additional data file
Genes (38): AGPS ARCN1 ATP2A1 BCL2L13 CHIC2 CLIP4 CLOCK CLTC DNAJA3 DNM3 FAF2 FAM91A1 GPRC5A GTPBP2 HGS HSPA4 HSPA9 HSPD1 IGF2R ITPR1 LONP1 MUL1 MX1 MX2 NPC1 P4HA2 PLD6 PTPN1 RAB30 RANGAP1 RPTOR RUNX1 SERPINA1 SET SQSTM1 STX1A VAPA ZDHHC13

Column: Table_1.xlsx-Virus_infected-Unnamed_30
Caption: expressed OCRGs and their changes in all microarrays and TCGA datasets are listed in **Supplementary Tables 1**  Click here for additional data file
Genes (68): ABCD3 ACBD5 ANKFY1 ANKRD2 ARCN1 ATG12 ATG4A ATG5 ATP2A1 BAK1 BAX BCL2L13 BMP2 BNIP3L CALCOCO2 CCZ1 CDKL1 CHCHD6 DAB1 DNM3 DYRK4 EIF4ENIF1 EPS15 FIS1 FUNDC1 GDAP1 GTPBP2 HEXIM1 HIP1 IMMT INF2 ITM2B JPH3 JPH4 KLRG1 LAMP3 MEF2D MX1 MX2 OMA1 OPTN PLD6 PNPLA2 POU2F2 RAB11FIP1 RAB30 RAB5C RANGAP1 RC3H2 RPS6KC1 RUNX1 SAMD9 SEC22B SEC61B SET STARD3NL STAT2 STX16 STX17 SYNPO2 TOMM22 TOMM5 TOMM6 TOMM7 VAPA VAPB VMP1 ZNF326

Column: Table_1.xlsx-Virus_infected-Down-regulated_3
Caption: expressed OCRGs and their changes in all microarrays and TCGA datasets are listed in **Supplementary Tables 1**  Click here for additional data file
Genes (46): AASS ABHD14A AKAP9 ANKFY1 ANKRD6 ATG14 BNIP3L CALCOCO2 CAT CCZ1 CDKL1 CYB5A DRAM2 DYRK4 EPS15 FIS1 GABARAP GABARAPL2 HIP1 HSD17B4 IMMT ITCH ITM2B MIA3 OPTN PDCD6IP PINK1 PLIN4 PNPLA2 PPOX RAB11A RAB11FIP1 RAB11FIP5 RILP SAMD9 SNX1 STARD3 STAT2 TIRAP TOMM6 TOMM7 VAC14 VAMP8 VAT1 VPS41 ZFYVE16

Column: Table_1.xlsx-Virus_infected-Unnamed_34
Caption: expressed OCRGs and their changes in all microarrays and TCGA datasets are listed in **Supplementary Tables 1**  Click here for additional data file
Genes (149): AASS ABCD3 ACAA1 ACBD5 ADCK1 AGPS AKAP9 ANKRD2 ANKRD6 AP1B1 ARCN1 ATG10 ATG12 ATG13 ATG14 ATG7 ATG9A ATP11A ATP23 BAX BCAP31 BMP2 BNIP3 BNIP3L CALCOCO2 CAT CCDC93 CD24 CDKL1 CHCHD3 CHIC2 CLIP4 CLOCK CLTC CNNM2 COX10 CSTF2T CTSA CYB5A DAB2 DDHD1 DDHD2 DHODH DNAJA3 DNM1L DNM2 DPP7 ECI2 EDA EGFR EIF4ENIF1 ERGIC1 FAF2 FAM91A1 FYCO1 GOLGA1 GOLGA4 GRN GTPBP2 HDHD3 HGS HIP1 HSD17B4 HSPA4 HSPA9 HSPD1 IGF2R IMMT INF2 ITCH ITM2B ITPR1 JPH1 LONP1 MAPT MBD1 MCOLN1 MCU MEF2D MFN1 MFN2 MIA3 MITD1 MTFP1 MTFR1 NPC1 NSDHL OCRL OPA1 ORAI1 OSBPL5 OSBPL8 P4HA2 PDCD6IP PEX14 PID1 PINK1 PITPNM1 PLCH1 PLD6 PLEKHA8 PLEKHM1 PLIN3 PLIN4 PNPLA2 PPARGC1A PPOX PUSL1 RAB11A RAB11FIP1 RAB11FIP5 RAB20 RALY RANBP2 RANGAP1 RILP RNF2 RPTOR RUNX1 SEC23IP SERPINA1 SIGMAR1 SNAP29 SNX1 SPINK5 STARD3 STIM1 STK11IP STX1A STX5 TBC1D23 TIRAP TMEM135 TMEM63A TNPO3 TRAPPC14 USP30 VAC14 VAT1 VCP VDAC1 VPS35 VPS39 VPS41 ZDHHC13 ZFYVE16 ZFYVE9 ZNF266 ZNF326

Column: Table_1.xlsx-Virus_infected-Up-regulated_4
Caption: expressed OCRGs and their changes in all microarrays and TCGA datasets are listed in **Supplementary Tables 1**  Click here for additional data file
Genes (24): AGPS BAK1 CHIC2 CLIP4 DCN DDHD1 EGFR GPRC5A GTPBP2 HSPA9 HSPD1 INF2 LONP1 MTFP1 MX1 RAB30 RUNX1 SEC23IP STOML2 STX1A TNPO3 TOMM40 VDAC1 ZDHHC13

Column: Table_1.xlsx-Virus_infected-Unnamed_39
Caption: expressed OCRGs and their changes in all microarrays and TCGA datasets are listed in **Supplementary Tables 1**  Click here for additional data file
Genes (30): ANKFY1 BAK1 BCL2L13 BMP2 CSF2 DAB2 DCN DNM1 GPRC5A GTPBP2 HSD3B7 JPH3 KDR LAMP3 MX1 MX2 OPTN PEX14 PLD6 POU2F2 RANGAP1 RPS6KC1 SAMD9 SERPINA1 STAT2 STX17 STX1A SYNPO2 TMEM63A VMP1

Column: Table_1.xlsx-Virus_infected-Down-regulated_4
Caption: expressed OCRGs and their changes in all microarrays and TCGA datasets are listed in **Supplementary Tables 1**  Click here for additional data file
Genes (24): AASS ACBD5 ANKRD6 BNIP3L CALCOCO2 EPS15 GRN ITCH ITM2B MEF2D OPTN PDCD6IP PDXDC1 PINK1 PLIN4 PPARG PPARGC1A PPOX RAB11FIP1 SNX1 STAT2 VAMP8 VPS41 ZFYVE16

Column: Table_1.xlsx-Virus_infected-Unnamed_43
Caption: expressed OCRGs and their changes in all microarrays and TCGA datasets are listed in **Supplementary Tables 1**  Click here for additional data file
Genes (29): ABCD3 AGPS AKAP9 ANKRD6 ATG14 ATP23 BNIP3L CAT CLIP4 CLOCK CYB5A DAPK1 DDHD1 DDHD2 ECI2 EDA GABARAP HGS HIP1 HSD17B4 KLRG1 LRRK2 MTFR1 PINK1 PPARGC1A RANBP2 USP30 VAT1 VPS41

Column: Table_1.xlsx-Virus_infected-Unnamed_48
Caption: expressed OCRGs and their changes in all microarrays and TCGA datasets are listed in **Supplementary Tables 1**  Click here for additional data file
Genes (26): ANKFY1 BAK1 BCL2L13 BMP2 GPRC5A GTPBP2 INF2 JPH3 LAMP3 MX1 MX2 NACC1 OPTN PEX14 PID1 PLCH1 PLD6 RAB11FIP1 RANGAP1 RPS6KC1 SAMD9 SERPINA1 STAT2 STX1A SYNPO2 TMEM63A

Column: Table_1.xlsx-Virus_infected-Unnamed_52
Caption: expressed OCRGs and their changes in all microarrays and TCGA datasets are listed in **Supplementary Tables 1**  Click here for additional data file
Genes (31): AASS ABCD3 AGPS AKAP9 ANKRD2 ATG14 ATP23 BAX BNIP3L CAT CLOCK CNNM2 CYB5A DDHD1 ECI2 FIS1 GABARAP HGS HIP1 HSD17B4 LRRK2 MIGA1 PDCD6IP PINK1 PPARGC1A RANBP2 SERPINA1 SPINK5 USP30 VAT1 VPS41

Column: Table_1.xlsx-Virus_infected-Unnamed_57
Caption: expressed OCRGs and their changes in all microarrays and TCGA datasets are listed in **Supplementary Tables 1**  Click here for additional data file
Genes (17): BAK1 BCL2L13 BMP2 GPRC5A GTPBP2 HSD3B7 LAMP3 MX1 MX2 OPTN PEX14 RANGAP1 SAMD9 STAT2 SYNPO2 TMEM63A VAC14

Column: Table_1.xlsx-Virus_infected-Unnamed_61
Caption: expressed OCRGs and their changes in all microarrays and TCGA datasets are listed in **Supplementary Tables 1**  Click here for additional data file
Genes (16): ABCD3 AGPS ATP23 AZU1 BNIP3L CAT CDKL1 CLOCK CYB5A HSD17B4 ITPR1 PDCD6IP PPARGC1A RUNX1 VAT1 VPS41

Column: Table_1.xlsx-Virus_infected-Unnamed_66
Caption: expressed OCRGs and their changes in all microarrays and TCGA datasets are listed in **Supplementary Tables 1**  Click here for additional data file
Genes (7): GTPBP2 JPH3 LAMP3 MX1 MX2 SAMD9 STAT2

Column: Table_1.xlsx-pro-atherogenic_DAMPs_treat-Unnamed_3
Caption: expressed OCRGs and their changes in all microarrays and TCGA datasets are listed in **Supplementary Tables 1**  Click here for additional data file
Genes (28): ANKFY1 BCL2L13 BMP2 CAT CD24 CSF2 DDHD1 EGFR FYCO1 GPRC5A HSPA9 HSPD1 LRRK2 MX1 MX2 NPC1 P4HA2 PDXDC1 PICALM PNPLA2 POU2F2 PPARG RPS6KC1 RUNX1 SAMD9 SQSTM1 STAT2 STX5

Column: Table_1.xlsx-pro-atherogenic_DAMPs_treat-Unnamed_7
Caption: expressed OCRGs and their changes in all microarrays and TCGA datasets are listed in **Supplementary Tables 1**  Click here for additional data file
Genes (28): ANKFY1 BCL2L13 CAT CNNM2 CSTF2T CTSA DAB2 DAPK1 DNM1L FUNDC1 HSD17B4 HSD3B7 KLRG1 LAMP3 MAPT MBD1 MIEF1 MITD1 MX1 MX2 PLEKHA8 RAB11A RAB11FIP1 RAB30 SAMD9 STAT2 TLR9 TOMM6

Column: Table_1.xlsx-pro-atherogenic_DAMPs_treat-Unnamed_12
Caption: expressed OCRGs and their changes in all microarrays and TCGA datasets are listed in **Supplementary Tables 1**  Click here for additional data file
Genes (26): ANKFY1 ATP23 BAK1 BCL2L13 BMP2 CD24 CLTC CSF2 DNM2 GTPBP2 HSPD1 INF2 JPH2 MX1 MX2 OPTN P4HA2 POU2F2 RAB7A RPS6KC1 SAMD9 SQSTM1 STAT2 STX17 TMEM135 VPS26A

Column: Table_1.xlsx-pro-atherogenic_DAMPs_treat-Unnamed_16
Caption: expressed OCRGs and their changes in all microarrays and TCGA datasets are listed in **Supplementary Tables 1**  Click here for additional data file
Genes (15): CAT CDKL1 CLTA CTAG2 DNM3 DYRK4 FYCO1 GPRC5A HSD17B4 JPH1 PLEKHA8 PPARG RAB11FIP1 STIM1 SYNPO2

Column: Table_1.xlsx-pro-atherogenic_DAMPs_treat-Unnamed_21
Caption: expressed OCRGs and their changes in all microarrays and TCGA datasets are listed in **Supplementary Tables 1**  Click here for additional data file
Genes (15): ANKFY1 ATP11A CAT CCZ1 CD24 CLTC COX10 CSF2 DYRK4 EIF4ENIF1 ITPR1 MX1 POU2F2 SAMD9 STAT2

Column: Table_1.xlsx-pro-atherogenic_DAMPs_treat-Unnamed_25
Caption: expressed OCRGs and their changes in all microarrays and TCGA datasets are listed in **Supplementary Tables 1**  Click here for additional data file
Genes (14): DPP7 ERGIC1 GDAP1 HSPD1 MTFR1 OSBP PDXDC1 PLEKHA8 PPARG PTPN1 RAB11FIP1 RAB20 RAB7A SEC23IP

Column: Table_3.xlsx-Sheet1-Unnamed_115; Table_3.xlsx-Sheet1-Unnamed_123; Table_3.xlsx-Sheet1-Unnamed_131; Table_3.xlsx-Sheet1-Unnamed_135; Table_3.xlsx-Sheet1-Unnamed_148; and 6 more
Caption: including CHMP2A, EMC7, GPI, PSMB2, PSMB4, RAB7A, SNRPD3, VPS29, VCP, ACTB, RPL27, and OAZ1 (**Supplementary Table 3**)  Click here for additional data file
Genes (12): ACTB CHMP2A EMC7 GPI OAZ1 PSMB2 PSMB4 RAB7A RPL27 SNRPD3 VCP VPS29
